Paper: PMC13619221
Source: Rummagene, which extracts columns of genes from supplementary tables. Genes are given as human symbols even where the study used another organism, and not in the table's order.

Column: v1.xml-Table_1-Level_of_LTCD
Genes (5): C5 PSMD1 C2 C4A C3
